Source: Rummagene, which extracts columns of genes from supplementary tables. Genes are given as human symbols even where the study used another organism, and not in the table's order.

Genes (90): RPL11, CCT3, ARPC4, CNN2, EEF1B2, VDAC2, RPS9, GLUD1, PHB1, HADHA, KRT8, VIM, RPSA, ITGB1, H2BC1, YWHAZ, LDHB, RPL14, HSP90B1, DLST, ATP5F1A, SAR1A, RPL23, AHCY, RPL27, MYO1D, RPL4, RAB7A, RAP2A, HNRNPA1, RPL22, MYL9, HSPB1, DDX5, RDX, HSPA5, LMO7, VDAC1, VCP, IPO5, GOT2, EEF1A1, TMOD3, ENO1, RPS20, HYOU1, HNRNPU, RPN1, ATP1A1, CAPZA1, CTTN, RPS3, ACSL3, EEF2, MDH2, PPP2R1B, HNRNPH1, PDIA3, SERBP1, GSTP1, IDH2, ATP5PD, RPS13, NME2, PPIA, PLAU, PABPC1, RPL24, KRT3, MYO1B, SLC25A6, PKM, ACTN2, HSPA1B, AHNAK, RPL18, RPL10A, MAT2A, RPL12, CKB, RPS27A, RPL23A, CTNNA1, ANXA5, CCT2, SLC25A3, KRT35, CANX, TPM3, ACTG1
Column: mmc1.xlsx-Supporting_Information_1-Unnamed_2
Caption: Supporting Information Table 1

Genes (165): LGMN, SEPTIN2, PSMA4, HEXA, CS, TOLLIP, VCP, ARF4, PRKAR2A, RAP2A, PPP2R1B, RPSA, HADHA, ITGB1, GSTP1, ACTR1A, MYO1B, BAIAP2, PPIA, ATP2A2, GFM1, EEF1B2, HMGB1, ATP5F1A, PGK1, GCN1, RAB7A, H2BC1, PDHX, VIM, RPL23A, PLAU, ACTG1, SPECC1, EEF1A1, MDH2, IPO5, MSH2, RDX, PABPC1, OSBPL6, MVP, CHL1, HSPA5, RPS13, GLUD1, MYOF, ATP1A1, VDAC1, YWHAZ, KRT8, ENO1, EEF2, FH, ACSL3, ATP5PD, ARPC4, CCT2, COL17A1, HNRNPH1, SND1, KRT78, TRAP1, VDAC2, PGD, HSP90B1, RPL11, NME2, FGG, PSMC3, HSPB1, HSPA1B, PSMA2, VAT1, TPM3, CCT3, RAN, RPN1, SPTLC1, MARS1, LDHB, RO60, MAT2A, RPL24, UQCRC2, CTNNA1, PHB1, MYO1D, CNN2, GANAB, ESYT1, FIS1, RPS27A, ANXA5, PARP3, KRT3, BCAM, GOT2, LMO7, AHCY, SLC25A6, KRT35, TMOD3, SAR1A, AP2B1, CCAR1, CALR, ATP5F1B, RPL12, XPO1, RPL26, LMNB1, FGFR1OP2, ATIC, LMNA, GFPT1, TPI1, RPL10A, LARS1, KTN1, SLC25A3, RPL4, FAM184A, H1-3, RPL23, PCM1, CTTN, CPNE2, HNRNPU, RPL22, ACTN2, RPS20, HNRNPR, RPS3, CANX, SSRP1, KHSRP, MYL9, PDIA3, PKM, TJP2, DDX5, CTNND1, FUBP1, ELP1, RPS9, HNRNPA1, RPL27, SYNJ1, AHNAK, CAPZA1, DLST, CRK, CKB, ARL6IP5, IDH2, RPL14, HYOU1, CD109, STT3A, DSG1, PDHA1, RPL18, SERBP1, HNRNPA2B1
Column: mmc1.xlsx-Replicate_1-Unnamed_2
Caption: Supporting Information Table 1

Genes (223): RPS16, CAPNS1, MYO1B, CCT6A, RPS3A, SRPRA, RPS27A, HNRNPK, SAR1A, ATP5PB, HADHB, GFAP, H2BC1, UBAP2L, CCT2, TMPO, CDC42, RPL6, RPL23A, ATP5PD, RPS20, ACTR1B, KRT8, VCP, HSP90B1, RPL18, RPL7A, TXN, RPS9, RPS2, PPIA, UBE2L3, ANXA5, TPM3, KRT5, HYOU1, MAT2A, CPSF6, CTNNA1, RAP2A, CAPZB, ACTA1, RPS23, LDHA, NUDT3, MYO6, HNRNPM, RPSA, RPA1, RDX, KRT35, WDR1, CORO1C, RPS24, GLRX, CLTC, LGALS3, ANXA2, GPI, PABPC1, RPL8, ENO1, GSTP1, NONO, ATP5MF, BRD7, TAGLN2, PLS1, VDAC1, RPS7, RPL24, USP32, RHOC, KRT33A, KRT3, DLD, SDHA, PHB1, PPP1CC, KRT18, HK1, DLST, PPP2R1B, SLC25A4, GDI2, ACSL3, RPS15, ATP5F1C, SLC4A4, PRDX4, RPN1, RPL23, PSAP, RPL22, HNRNPA1, NUP205, LDHB, NME2, RPL11, HSPB1, LRRC59, PPP2R2B, GLUD1, CTSB, PKM, GRN, NCSTN, RPS26, H3-3A, KRT1, HSPA8, EIF4A1, NAP1L1, MYO1D, PFN1, HNRNPU, HSPA4, ATP1A1, DDOST, CEP43, ALB, HSP90AB1, EEF1G, RAB7A, MYH10, TPM4, DLAT, CAPZA1, ACTG1, KRT85, RPL4, IPO5, FKBP11, PDIA6, PKP3, GTF2I, VCL, CFL1, YBX1, ITGB1, EWSR1, LMO7, GOT2, RPL12, CANX, VDAC2, RPL14, MYL9, TUBA1B, RPLP0, HADHA, RPS19, PCBP2, LRRC15, DTYMK, P4HB, ACTR3, COPB2, CPSF7, NUCLEOLIN, DSP, HADH, ATP5F1A, HSP90AA1, CCT3, MDH2, HSPA1B, CFL2, KPNA4, SLC25A6, PHB2, EEF1D, TUBB, DDX3X, RPS4X, H2AC6, MICU1, EEF1A1, FLNC, RAB12, TTR, KRT34, ACTN2, VIM, PLEC, EEF1B2, DDX5, CNN2, HNRNPH1, RPS3, IGF2BP2, EEF2, PLAU, FLII, RPL27, CKB, ARPC4, PTBP1, TMOD3, RPL10A, GLIPR2, CTTN, TRIM21, ACTR2, SLC25A3, IDH2, SERBP1, AHNAK, RNH1, PSMC4, PPP1R12A, RPS18, SLC25A5, PDIA3, RPN2, AHCY, RPS13, FXR1, PFKL, GAPDH, YWHAZ, ANXA1, MYL6B
Column: mmc1.xlsx-Replicate_2-Unnamed_2
Caption: Supporting Information Table 1

Paper: PMC9400091
